Paper: PMC8370893
Gene lists read by software from the paper's tables and supplementary files (Rummagene). Names were converted to human gene symbols, whatever the organism studied; row order is not kept.

Column: Table_1.docx-0-LUAD_B_cell_correlation
Caption: genes (ITGB2, LAPTM5, and SLC7A7). For convenience, we called these six genes hub genes (**Supplementary Table 1**)  Click here for additional data file
Genes (10): BLK, CD19, CD27, CD79A, CD79B, CLEC17A, FCRLA, P2RY8, TLR10, TNFRSF13B

Column: Table_1.docx-0-LUAD_B_cell_correlation_2
Caption: genes (ITGB2, LAPTM5, and SLC7A7). For convenience, we called these six genes hub genes (**Supplementary Table 1**)  Click here for additional data file
Genes (10): CD19, CXCL13, CXCR5, FCRLA, MS4A1, P2RX5, POU2AF1, SP140, TLR10, VPREB3

Column: Table_1.docx-0-LUSC_DC1_correlation
Caption: genes (ITGB2, LAPTM5, and SLC7A7). For convenience, we called these six genes hub genes (**Supplementary Table 1**)  Click here for additional data file
Genes (10): CD4, CSF1R, CYTH4, ITGB2, LAPTM5, NCKAP1L, SELPLG, SLC7A7, SPI1, TNFRSF1B

Column: Table_1.docx-0-LUSC_DC1_correlation_2
Caption: genes (ITGB2, LAPTM5, and SLC7A7). For convenience, we called these six genes hub genes (**Supplementary Table 1**)  Click here for additional data file
Genes (10): CCR5, CD86, CLEC4A, CYBB, FCER1G, FPR3, HAVCR2, ITGB2, LAPTM5, SLC7A7
